Source: Rummagene, which extracts columns of genes from supplementary tables. Genes are given as human symbols even where the study used another organism, and not in the table's order.

Genes (179): ABL1, ACTB, ACTC1, ACTG1, ACVR1, ACVR2B, ADRB1, AKT1, AKT2, ARF6, BAD, BAK1, BAMBI, BCL2, BCL2L1, BDKRB2, BIRC3, BMP2, BMP5, BMPR1B, BMPR2, BRAP, CACNA1F, CALM2, CAMK2A, CAMKK2, CASP3, CASP9, CCND1, CDC42, CDKN1A, CDKN1B, CDKN2B, CEBPA, CFL2, CKS1B, CRK, CSF1R, CTNNB1, CYP2E1, DCC, DUSP1, DVL1, EFNB1, EGFR, EPAS1, EPHB3, ERBB2, ETS1, F10, F2, FCGR1A, FGFR1, FLT3LG, FLT4, FYN, GAB2, GLI3, GNA12, GNA13, GNAI1, GNAI2, GNAQ, GNAS, GPATCH8, GRB2, GSK3B, GSS, GSTM3, HIF1A, ICAM1, IFNG, IKBKG, IL12RB2, IL1B, IL6, IRAG1, IRAK4, ITGAV, ITGB1, JAK1, JAK2, JUN, JUP, KDR, KRAS, MAP2K4, MAP2K6, MAP2K7, MAP3K1, MAP3K5, MAP3K7, MAPK1, MAPK13, MAPK3, MAPK7, MAPK8, MAPK8IP2, MAPK9, MAX, MECOM, MYC, MYD88, MYL6B, NFATC1, NFATC2, NFATC3, NFE2L2, NFKB1, NFKB2, NODAL, NOS3, NOTCH4, NRAS, OXTR, PAK1, PAK2, PDGFB, PDK1, PIK3CB, PIK3CG, PLAT, PLN, PLXNA1, PLXNA2, PLXNB2, PPP3CA, PRKAA2, PRKACA, PRKCA, PRKCB, PRKCE, PRKG1, PROC, PTCH1, PTGS2, PTK2, RAC1, RAC2, RAF1, RALA, RALBP1, RAPGEF5, RASA1, RASGRF1, RASSF1, RELA, RGL2, RGS3, RHOA, RIN1, ROBO1, RPS6KA5, RPS6KB1, RRAS2, SDC4, SERPINC1, SMAD2, SMARCA4, SMARCB1, SMO, SRC, STAT5A, STAT5B, SYK, TGFB1, TGFBR2, THBD, TLR4, TNNI3, TP53, TPM3, TRAF2, TRAF6, TRPC6, VEGFA, WAS, WASF3, WNT10B
Column: 41598_2020_61017_MOESM7_ESM.xlsx-mAEC_Bottleneck-Gene_Name
Caption: were selected, according to Ordinelli et al.36. Analyzing the two bottleneck lists (Supplementary Dataset S5A–**B**)  Dataset S5_B

Genes (40): ACTB, ACTG1, AKT1, AKT2, CACNA1F, CAMK2A, CSF1R, CYP2E1, EGFR, ERBB2, FGFR1, FLT4, GNAI1, GNAI2, GNAQ, GRB2, GSS, GSTM3, ITGAV, JUN, KDR, KRAS, MAPK1, MAPK13, MAPK3, MAPK8, MAPK9, MYC, NFE2L2, NFKB1, NRAS, PIK3CB, PRKACA, PRKG1, RAC1, RAC2, RASGRF1, RELA, RRAS2, VEGFA
Column: 41598_2020_61017_MOESM7_ESM.xlsx-mAEC_Bottleneck_Hub-Unnamed_1
Caption: were selected, according to Ordinelli et al.36. Analyzing the two bottleneck lists (Supplementary Dataset S5A–**B**)  Dataset S5_B

Genes (11): ACTC1, BAMBI, BMP2, CFL2, FYN, GSTM3, IRAG1, MAP2K6, MECOM, PTGS2, RASGRF1
Column: 41598_2020_61017_MOESM7_ESM.xlsx-mAEC_Bottleneck_DEG-Unnamed_1
Caption: were selected, according to Ordinelli et al.36. Analyzing the two bottleneck lists (Supplementary Dataset S5A–**B**)  Dataset S5_B

Genes (10): GSTA1, GSTA4, GSTK1, GSTM3, GSTO2, GSTP1, HPGDS, MGST1, MGST2, MGST3
Column: 41598_2020_61017_MOESM5_ESM.xlsx-mAEC_KDE-Unnamed_1
Caption: in mAEC and eAEC, respectively, displayed the functional characteristic of local hubs (Supplementary Dataset **S4**)  Dataset S4

Genes (7): LPIN1, LPIN2, LPIN3, PLPP1, PLPP2, PLPP4, PLPP5
Column: 41598_2020_61017_MOESM5_ESM.xlsx-eAEC_KDE-Unnamed_1
Caption: in mAEC and eAEC, respectively, displayed the functional characteristic of local hubs (Supplementary Dataset **S4**)  Dataset S4

Genes (120): ACTB, ACTG1, ADH5, AKT1, AKT2, AKT3, ALDH1A3, ALDH3A1, CACNA1C, CACNA1D, CACNA1F, CACNA1S, CACNA2D1, CACNA2D2, CACNA2D3, CACNA2D4, CACNB1, CACNB2, CACNB3, CACNG1, CACNG2, CACNG3, CACNG4, CACNG5, CACNG6, CACNG7, CACNG8, CAMK2A, CAMK2B, CAMK2G, CHAC1, CHAC2, CSF1R, CYP1A1, CYP1A2, CYP1B1, CYP2E1, EFNA1, EFNA2, EFNA4, EFNA5, EGFR, EPHA2, EPHX1, ERBB2, FGFR1, FGFR2, FGFR3, FGFR4, FLT1, FLT3, FLT4, FOS, GGT1, GGT5, GGT6, GGT7, GNA11, GNAI1, GNAI2, GNAI3, GNAQ, GRB2, GSS, GSTA1, GSTA4, GSTK1, GSTM3, GSTO2, GSTP1, HPGDS, HRAS, IGF1R, INSR, ITGAV, JUN, KDR, KIT, KRAS, MAPK1, MAPK10, MAPK12, MAPK13, MAPK14, MAPK3, MAPK8, MAPK9, MET, MGST1, MGST2, MGST3, MRAS, MYC, NFE2L2, NFKB1, NGFR, NRAS, NTRK1, NTRK2, PDGFRA, PDGFRB, PIK3CA, PIK3CB, PIK3CD, PIK3R1, PIK3R2, PRKACA, PRKACB, PRKG1, PRKG2, RAC1, RAC2, RAC3, RASGRF1, RASGRF2, RELA, RRAS, RRAS2, TEK, VEGFA
Column: 41598_2020_61017_MOESM4_ESM.xlsx-mAEC_hub-Unnamed_1
Caption: those node highly connected36, were found in MC_mAEC and in MC_eAEC, respectively (Supplementary Dataset **S3**)  Dataset S3

Genes (174): ACTB, ACTG1, ACTN1, ACTN4, AKT1, AKT2, AKT3, ANAPC1, ANAPC13, ANAPC2, ANAPC4, ANAPC5, ANAPC7, BCAR1, BCL2, CCND1, CD44, CDC16, CDC23, CDC27, CDC42, CDK1, CDK2, CDKN1A, CEL, CRK, CRKL, CSF1R, CTNNB1, DGAT1, DGAT2, EFNA1, EFNA2, EFNA4, EFNA5, EGFR, EPHA2, EPOR, ERBB2, ERBB3, ERBB4, ESR1, ESR2, FGFR1, FGFR2, FGFR3, FGFR4, FLT1, FLT3, FLT4, FOS, FYN, GNA13, GNAI1, GNAI2, GNAI3, GNAO1, GNAS, GPATCH8, GRB2, HRAS, IFNAR1, IFNAR2, IGF1R, IL2RA, IL2RB, IL3RA, IL4R, IL6R, IL7R, INSR, ITGA1, ITGA10, ITGA11, ITGA2, ITGA3, ITGA4, ITGA5, ITGA6, ITGA7, ITGA8, ITGA9, ITGAV, ITGB1, ITGB4, ITGB5, ITGB6, ITGB7, ITGB8, JAK1, JAK2, JAK3, JUN, KDR, KIT, KRAS, LIPC, LIPG, LPIN1, LPIN2, LPIN3, LPL, MAPK1, MAPK10, MAPK12, MAPK13, MAPK14, MAPK3, MAPK8, MAPK9, MET, MOGAT1, MRAS, MYC, NCOA1, NCOA3, NFE2L2, NFKB1, NGFR, NRAS, NTRK1, NTRK2, PDGFRA, PDGFRB, PIK3CA, PIK3CB, PIK3CD, PIK3R1, PIK3R2, PLCB1, PLCB2, PLCB3, PLCB4, PLCG1, PLCG2, PLPP1, PLPP2, PLPP4, PLPP5, PNLIP, PNLIPRP2, PNLIPRP3, PNPLA3, PRKACA, PRKACB, PRKCA, PRKCB, PTK2, PXN, RAC1, RAC2, RAC3, RAF1, RAP1A, RAP1B, RELA, RHOA, RRAS, RRAS2, SDC1, SDC4, SHC1, SHC3, SHC4, SMAD2, SMAD3, SRC, TEK, VEGFA, VEGFB, VEGFC, VEGFD, WWTR1, YAP1
Column: 41598_2020_61017_MOESM4_ESM.xlsx-eAEC_hub-Unnamed_1
Caption: those node highly connected36, were found in MC_mAEC and in MC_eAEC, respectively (Supplementary Dataset **S3**)  Dataset S3

Genes (5): CACNA2D1, CACNA2D2, CYP1B1, GSTM3, RASGRF1
Column: 41598_2020_61017_MOESM4_ESM.xlsx-mAEC_hubDEG-Unnamed_1
Caption: those node highly connected36, were found in MC_mAEC and in MC_eAEC, respectively (Supplementary Dataset **S3**)  Dataset S3

Genes (15): CDK1, EFNA5, EGFR, ERBB3, FOS, ITGA2, ITGA3, ITGB6, LIPG, MAPK13, PIK3CD, PLCG2, PNPLA3, RHOA, SHC4
Column: 41598_2020_61017_MOESM4_ESM.xlsx-eAEC_hubDEG-Unnamed_1
Caption: those node highly connected36, were found in MC_mAEC and in MC_eAEC, respectively (Supplementary Dataset **S3**)  Dataset S3

Genes (22): BLNK, C5orf58, CD53, DPP4, FABP4, KRT13, KRT4, KRT78, MUC15, PNPLA1, PPP6R1, S100A12, S100A8, S100A9, SLN, SMPX, SNCAIP, SPINK5, SRGN, TFF3, TMPRSS11B, TMPRSS11D
Column: 41598_2020_61017_MOESM1_ESM.docx-0-Gene_ID
Caption: a filtering procedure was adopted as described in Fig. 2B and in Supplementary File **S1**  Supplementary File S1

Genes (21): ADAMTS12, ARFGEF3, ATP10B, ATP6V1C2, COL9A1, FBN3, FGF13, GCNT1, GPA33, HPN, KCNE3, KLHL14, LIPH, PLEKHB1, SEMA6A, SLC37A2, SLC6A12, SLCO4C1, SOWAHB, STMN4, WDR72
Column: 41598_2020_61017_MOESM1_ESM.docx-0-Gene_ID_1
Caption: a filtering procedure was adopted as described in Fig. 2B and in Supplementary File **S1**  Supplementary File S1

Genes (12): ERBB3, GSTA1, GSTM1, GSTM3, ITGA2, KCNE3, KLHL14, LPIN1, LPIN2, LPIN3, PLPP2, TFF3
Column: 41598_2020_Article_61017.nxml--Unnamed_0
Caption: Among the genes identified by the different analyses, we focused on well-specific group (Table **2**)  Key driver genesSymbolGSTM3GSTA1GSTM1TFF3ITGA2ERBB3LPIN1LPIN2LPIN3PLPP2KCNE3KLHL14

Genes (394): A2M, ABCC5, ABI3BP, ACTA2, ACTC1, ACVRL1, ADAM33, ADAMTS18, ADAMTS3, ADAMTS5, ADGRB2, ADGRF4, ADGRF5, ADM, ADRA1B, AGBL3, AKAP12, ALOX15B, ANGPT4, ANGPTL1, ANKRD2, ANKRD35, ANO9, ANPEP, APOE, AQP3, ARNT, ASAP3, ASIC4, ASPN, ATOH8, ATP12A, ATP1B2, ATP2B3, ATP6V1B1, ATP8B4, B3GAT2, B3GLCT, BAMBI, BANK1, BARX2, BCAN, BCO2, BDNF, BEND6, BGN, BICC1, BLNK, BMP2, BMP4, BMP6, BMPER, BTC, BUB1B, C11orf96, C17orf67, C1R, C1S, C5orf58, C8orf34, CAB39L, CACNA2D1, CACNA2D2, CADM3, CALML5, CAVIN2, CCDC92, CCL20, CCN5, CD200, CD53, CD82, CDH17, CDH18, CFAP70, CFL2, CHPF2, CHRDL1, CHRNB4, CIART, CLCA2, CLEC14A, CLIC2, CNIH3, CNN1, COG3, COL11A1, COL14A1, COL15A1, COL21A1, COQ8A, COXFA4L2, CPZ, CRLS1, CRYBB1, CRYGN, CSF1, CSGALNACT1, CTTNBP2, CXCL1, CXCL12, CXCL14, CXCL6, CXCL8, CYP1B1, DACT3, DCN, DDX25, DEPP1, DHRS9, DLG4, DLX4, DNAI4, DNAI7, DPP4, DSG1, DSG3, DYNLRB2, DZIP1, ECM2, EEF1A2, EEFSEC, EFEMP1, EFEMP2, ELOVL3, ENPP2, ENTPD1, EPHB6, EPOR, EXOC3L2, EYA4, FABP4, FAM43B, FAT4, FBXW7, FGF22, FGF7, FGL2, FHL1, FMOD, FNDC5, FOXL1, FOXS1, FRZB, FST, FXYD1, FYN, G0S2, GAL, GASK1A, GCAT, GDF15, GDNF, GEM, GJA5, GJB6, GLIPR1, GNG13, GPR50, GPX2, GRIA1, GSDME, GSTM3, GUCY2C, H1-6, HCK, HCN1, HEPH, HOXC10, HOXC13, HOXC5, HRC, HSD11B1, HSF4, HSPA12A, HSPB6, HTR2B, IFI27L2, IFIT1, IFIT2, IFIT3, IGF1, IGF2, IGFBP4, IGFBP7, IGFL1, IL20RA, INHBE, IRAG1, ISG15, ISL1, ISLR2, ITGA7, KCNMB1, KCNMB4, KCNN2, KCP, KCTD12, KDM5C, KERA, KLHL4, KLK10, KRT4, KRT78, LACTB, LBH, LIMCH1, LIN37, LOX, LOXL3, LOXL4, LRRN4, LTB4R, LY6D, LYPD3, MAB21L2, MAP1B, MAP2K6, MASP1, MASP2, MCHR1, MECOM, MEI4, MEOX2, MERTK, MFAP4, MFAP5, MLLT1, MMP9, MUC15, MX2, MYBPH, MYL1, MYRF, NBR1, NCCRP1, NEFH, NEXN, NFATC4, NHS, NKD1, NLGN3, NMUR2, NOTUM, NOVA1, NPR1, NQO1, NR2F1, NRIP3, NRP1, NTNG2, NUPR1, NXPH4, OCA2, OLR1, OTULINL, PCDHB14, PCDHB15, PCDHGA1, PCED1B, PDE1A, PDE4D, PDE5A, PDGFD, PDGFRL, PDLIM4, PDZD7, PER3, PGLYRP1, PGLYRP4, PGM5, PHLDB1, PIP5K1C, PLA2G2E, PLA2G4A, PLBD1, PLCH2, PLEKHG4, PLEKHH2, PLSCR4, PLTP, PNPLA1, PODNL1, POSTN, PPARGC1A, PPM1E, PPP2R2B, PPP6R1, PRELP, PRRX2, PSD, PTGR1, PTGS2, PTX3, PURG, RARA, RARRES1, RARRES2, RASGRF1, RDH12, RECK, REM1, RFLNA, RGS1, RIBC2, RNF128, RSAD2, RSPO1, S100A12, S100A8, S100A9, SACK1C, SAMD11, SBF2, SBSN, SCRG1, SELENBP1, SEMA3B, SEMA3D, SEMA3F, SERPINB11, SERPINB13, SERPINF1, SFRP5, SHF, SHISAL1, SHOX2, SIPA1L3, SLC15A3, SLC16A7, SLC1A3, SLC25A26, SLC26A7, SLC2A3, SLC38A3, SLC3A1, SLC60A1, SLCO2A1, SLPI, SMAD6, SMAD9, SMOC1, SMPX, SNAP25, SNCAIP, SNTA1, SNTN, SOAT2, SOBP, SOX5, SPINK5, SRGN, SSTR1, ST8SIA5, STAC, STMN2, STRA6, SULF1, SYNPR, TBX6, TCEAL9, TFAP2C, TFF3, TFPI2, TGFB3, THY1, TLE2, TMEFF2, TMEM100, TMEM117, TMPRSS11D, TMPRSS13, TMPRSS4, TMTC1, TNNI2, TNS1, TOX, TP53I11, TPM2, TPPP2, TPPP3, TREM1, TSKS, TXNIP, UGT1A1, UNC5C, VSIR, VSTM2L, VTCN1, ZBTB7C, ZCWPW1, ZDHHC1, ZEB1, ZNF750
Column: 41598_2020_61017_MOESM3_ESM.xlsx-mAEC-Unnamed_1
Caption: of 495 and 753 DEGs were over-expressed in mAEC and eAEC, respectively (Supplementary Dataset **S2**)  Dataset S2

Genes (632): ABCB10, ABHD1, ACER2, ACOX2, ACTA1, ADAMTS12, ADAMTS15, ADCY2, ADGRB1, ADGRG1, ADGRG6, ADGRL3, ADGRL4, ADRB2, AFDN, ALCAM, ALDH1A3, ALPK2, ALPK3, ANK3, ANKLE1, ANKRD50, AP1M2, AREG, ARFGEF3, ARHGAP44, ARHGDIG, ARHGEF16, ARHGEF37, ARHGEF5, ASAP2, ASF1B, ASPHD1, ASS1, ATAD5, ATG16L2, ATP10B, ATP2C2, ATP6V0A4, ATP6V1C2, ATP7A, ATP8A1, ATP9A, AVPR1A, AZGP1, B3GALNT1, B3GNT5, B3GNT7, BACH2, BAIAP2L1, BARD1, BCL6B, BEND5, BEX5, BICDL2, BIRC5, BLM, BMERB1, BMPR1B, BRI3BP, BSPRY, BUB1, BUB1B, C10orf71, C11orf52, C12orf60, C1orf105, C1orf116, C1orf210, C6orf132, CACNG4, CAMSAP3, CAPN14, CAT, CBL, CBLC, CCBE1, CCDC120, CCDC158, CCDC9B, CD79A, CDC14A, CDC25C, CDC42BPG, CDC50B, CDH1, CDHR5, CDK1, CDKL2, CDS1, CDSN, CELSR1, CENPF, CENPV, CENPW, CEP135, CFAP418, CFAP90, CFD, CFTR, CHGA, CHODL, CHRD, CHRM3, CHRNB1, CLDN1, CLDN16, CLDN3, CLDN4, CLDN6, CLDN7, CLDN8, CMTM8, CNGA3, CNKSR1, COBL, COL27A1, COL2A1, COL4A3, COL4A4, COL9A1, CORIN, CPE, CRABP1, CREB5, CST6, CTSL, CYB5A, CYBB, CYFIP2, CYP2S1, DCDC2, DDIAS, DENND11, DENND1C, DENND2A, DENND2D, DGKI, DIAPH3, DKK2, DLGAP5, DLL3, DMRT2, DNAH11, DPT, DQX1, DSC1, DSC3, DSG2, DSG3, DTL, DTNA, DTX4, DUSP4, DUSP6, DYNC1I1, E2F2, E2F7, E2F8, ECE1, EFNA5, EGFLAM, EGFR, EGLN3, EHF, EHHADH, ELF3, ELMO3, ELOVL6, ELOVL7, EMILIN2, EMP1, ENDOD1, ENPP1, EPB41L3, EPB41L5, EPCAM, EPHA4, EPS8L1, ERBB3, EREG, ESRP1, ESRP2, ESRRG, ESYT3, EVI2B, EVPL, EXPH5, F2RL1, FABP5, FADS6, FAIM, FAM110A, FAM124A, FAM169A, FAM174B, FAM184A, FAM184B, FAM221A, FAM229A, FANCD2, FBLN7, FBN3, FBP2, FBXO5, FGD4, FHIP1A, FILIP1, FKBP5, FLRT2, FOS, FOXA1, FOXA3, FOXJ1, FRK, FRRS1, FZD5, GABRA2, GABRP, GALNT3, GAN, GARNL3, GAS2L3, GATM, GCNT1, GINS1, GIPC2, GLI2, GLS2, GNA15, GNMT, GPA33, GPM6A, GPR183, GPR87, GPRC5A, GRAMD1C, GRB7, GREB1L, GRHL2, GRHL3, GRIP1, HAMP, HAS2, HBEGF, HEYL, HHATL, HID1, HIVEP3, HJURP, HMMR, HPN, HRH2, HROB, HTRA3, IFNLR1, IGFBP3, IKZF2, IL17RE, IL22RA1, ILDR1, IMPA2, IPMK, IRF5, IRF6, IRF8, IRX3, IRX6, ITGA2, ITGA3, ITGB6, ITPR3, JAML, JPH1, KBTBD8, KCNE3, KCNH7, KCNJ15, KCNN4, KCNQ5, KCTD14, KCTD8, KDF1, KDM7A, KIAA1549, KIAA1671, KIF12, KIF13B, KIF14, KIF22, KIF2C, KITLG, KLC3, KLF6, KLHL14, KLRG2, KNL1, KRT15, KRT16, KRT7, KRT73, KRT8, KRT80, KRTCAP3, L1CAM, LAMA3, LAMB3, LAMC2, LAT2, LCK, LDHD, LIPG, LIPH, LLGL2, LMCD1, LPAR2, LRATD1, LRATD2, LRRC2, LRRN3, LSR, LYN, MAB21L4, MAD2L1, MAL2, MALT1, MAML3, MANEAL, MAP2, MAP3K13, MAP3K9, MAP7, MAPK13, MAPK8IP1, MARF1, MARVELD2, MARVELD3, MASTL, MATK, MBOAT1, MBOAT2, MCF2L, MCOLN2, MEGF6, MELK, MELTF, MFRP, MGAT4A, MGAT5B, MID2, MIS18BP1, MISP, MKX, MMP12, MMP15, MNMIP1, MORN3, MPZL2, MSI1, MST1R, MVB12B, MYH14, MYO5C, MYOCD, N4BP3, NAALADL2, NAPRT, NCAPG, NCAPG2, NCKAP5, NDRG4, NEDD4L, NEIL3, NEK2, NFE2L3, NIPAL1, NIPAL2, NIPAL4, NKX3-1, NOXA1, NPBWR1, NRCAM, NT5DC1, OCLN, ORC1, OVOL2, OXGR1, OXR1, P2RY14, PACSIN1, PACSIN3, PAPPA, PAQR8, PARP12, PCDH1, PCDH17, PCGF5, PCSK1, PCSK6, PDE4B, PDGFB, PDIA2, PDZD2, PDZK1, PDZK1IP1, PFKFB2, PGAP1, PHEX, PICK1, PIK3AP1, PIK3CD, PIMREG, PKP3, PLA2G12B, PLCG2, PLCXD2, PLEKHA5, PLEKHA6, PLEKHA7, PLEKHB1, PLEKHG1, PLLP, PLS1, PLXNA2, PLXNB1, PNPLA3, POC1B, POLE, POU2F3, PPARGC1B, PPP1R13B, PPP1R9A, PRKG2, PROM2, PRRG3, PRRG4, PRSS22, PRSS8, PSD4, PTCH1, PTGFRN, PTGS1, PTPN18, PTPN6, PTPRJ, PVR, RAB11FIP4, RAB15, RAB19, RAB25, RAB27A, RAB29, RAD51, RAD51AP1, RAP1GAP, RAP1GAP2, RAPGEF5, RAPH1, RASGRP1, RASL11B, RASSF10, RASSF6, RASSF7, RBM47, RBPJL, RCAN3, REEP6, REL, RET, RGL3, RGS11, RGS14, RGS4, RHBDL3, RHOA, RHOU, RHPN2, RIMS2, ROBO3, RPS6KA6, RTN4RL1, RUBCNL, S1PR1, SACK1E, SACK1F, SACK1G, SATB1, SCIN, SCNN1A, SCNN1B, SCUBE3, SEMA4A, SEMA4D, SEMA5B, SEMA6A, SEMA7A, SEPTIN3, SERINC2, SERPINE3, SFRP2, SGPP2, SH2D3A, SH2D4A, SHANK3, SHC4, SHCBP1, SHROOM1, SHROOM2, SIPA1L2, SKA1, SLAIN1, SLC16A11, SLC17A7, SLC1A1, SLC23A1, SLC23A2, SLC25A10, SLC26A4, SLC26A5, SLC29A4, SLC2A12, SLC34A3, SLC37A1, SLC37A2, SLC49A3, SLC4A11, SLC52A3, SLC5A3, SLC6A12, SLC7A7, SLCO4C1, SMIM5, SMOC2, SORCS2, SOWAHA, SOWAHB, SPACA4, SPARCL1, SPC25, SPINK6, SPINT1, SPINT2, SPNS2, SPOCK1, SPOCK2, SPTBN2, SRPX2, ST14, ST6GAL1, ST6GALNAC2, ST8SIA2, ST8SIA4, STARD13, STMN4, STOX2, STX19, STX1B, STXBP6, SULT2B1, SUSD3, SUSD4, SYBU, SYNE2, SYNGR3, SYT9, TACSTD2, TANC2, TBC1D30, TC2N, TCF21, TENM3, TFCP2L1, TGM2, THBS4, THPO, THSD4, TJP3, TLX2, TLX3, TMEM132C, TMEM139, TMEM144, TMEM150C, TMEM163, TMEM229B, TMEM26, TMEM63C, TNFAIP8, TNK1, TNS4, TOM1L1, TP73, TRIM29, TSPAN1, TSPAN12, TST, TTC22, TTC29, TTC39A, TTK, TTLL10, TUB, UCP2, UHRF1, UNC13D, UPK1B, USF3, USP2, USP43, USP54, VDR, VGLL1, VOPP1, VWA1, VWA5B2, VWA7, VWF, WDFY2, WDR72, WFDC2, WNT2, WNT4, WNT5A, WNT5B, WNT9A, XK, YBX2, ZDHHC13, ZDHHC2, ZDHHC23, ZNF185, ZNF296
Column: 41598_2020_61017_MOESM3_ESM.xlsx-eAEC-Unnamed_1
Caption: of 495 and 753 DEGs were over-expressed in mAEC and eAEC, respectively (Supplementary Dataset **S2**)  Dataset S2

Genes (180): ABL1, ACTB, AFDN, AGER, AGK, AKT1, AKT2, ANAPC5, ANK2, BAX, BCL2, BMPR1A, BMPR1B, BRAP, BUB1, CALML4, CASP3, CBL, CCNB2, CCND1, CCND2, CD4, CD44, CD8B, CDC25C, CDC27, CDC42, CDC6, CDK2, CDKN1A, CKS1B, CREB3L4, CRK, CRKL, CSF1R, CTNNA1, CTNNB1, CTNND1, DCC, DOCK1, EFNA5, EGFR, EGR1, EIF2AK4, EIF4EBP1, ELK1, ERBB2, ERBB3, ERBB4, ESPL1, ESR2, FBXO43, FGFR1, FLT4, FOXO3, FYN, GAB1, GLI2, GNA11, GNA13, GNAI1, GNAI2, GNAO1, GNAQ, GNAS, GPC3, GRB2, GSK3B, HCLS1, HES3, HIF1A, IKBKB, IL13RA1, IL6, IL6R, INSR, IRF1, ITGA2, ITGB1, ITGB2, ITGB7, JAK1, JAK2, JUN, KDR, KRAS, L1CAM, LAMC2, LAT, LATS1, LCK, LPIN3, MAP2K7, MAP3K5, MAP3K7, MAPK1, MAPK13, MAPK3, MAPK7, MAPK8, MAPK9, MET, MGLL, MMP9, MTOR, MYC, NCK2, NCOA2, NFATC1, NFE2L2, NFKB1, NFKBIA, NGFR, NHERF1, NOS3, NOTCH4, NOX1, NRAS, NRP1, NTRK1, NTRK2, ORC2, PAK1, PAK5, PDPK1, PIK3CB, PLCB3, PLCE1, PLCG1, PLCG2, PLD1, PLXNA1, PLXNA2, PLXNB3, PPP2R1B, PPP3CB, PRKACA, PRKACB, PRKCA, PTH, PTK2, PTPN6, PXN, RAC1, RAC3, RAP1A, RAP1B, RASGRF2, RB1, REC8, RELA, RHOA, RIN1, ROCK1, RPS6KA1, RRAS2, RUNX1, SDC1, SELE, SMAD2, SMAD3, SMO, SNAI2, SP1, SPI1, SRC, STAT1, STAT3, STK3, SUFU, TEAD4, THBS1, TIAM1, TP53, TRAF3, TSC2, TWIST1, VEGFD, WWTR1, YAP1
Column: 41598_2020_61017_MOESM6_ESM.xlsx-eAEC_Bottleneck-Unnamed_1
Caption: were selected, according to Ordinelli et al.36. Analyzing the two bottleneck lists (Supplementary Dataset **S5A**)  Dataset S5_A

Genes (77): ACTB, AKT1, AKT2, ANAPC5, BCL2, CCND1, CD44, CDC27, CDC42, CDK2, CDKN1A, CRK, CRKL, CSF1R, CTNNB1, EFNA5, EGFR, ERBB2, ERBB3, ERBB4, ESR2, FGFR1, FLT4, FYN, GNA13, GNAI1, GNAI2, GNAO1, GNAS, GRB2, IL6R, INSR, ITGA2, ITGB1, ITGB7, JAK1, JAK2, JUN, KDR, KRAS, LPIN3, MAPK1, MAPK13, MAPK3, MAPK8, MAPK9, MET, MYC, NFE2L2, NFKB1, NGFR, NRAS, NTRK1, NTRK2, PIK3CB, PLCB3, PLCG1, PLCG2, PRKACA, PRKACB, PRKCA, PTK2, PXN, RAC1, RAC3, RAP1A, RAP1B, RELA, RHOA, RRAS2, SDC1, SMAD2, SMAD3, SRC, VEGFD, WWTR1, YAP1
Column: 41598_2020_61017_MOESM6_ESM.xlsx-eAEC_Bottleneck_Hub-Unnamed_1
Caption: were selected, according to Ordinelli et al.36. Analyzing the two bottleneck lists (Supplementary Dataset **S5A**)  Dataset S5_A

Genes (17): BMPR1B, BUB1, CBL, CDC25C, EFNA5, EGFR, ERBB3, GLI2, ITGA2, L1CAM, LAMC2, LCK, MAPK13, PLCG2, PLXNA2, PTPN6, RHOA
Column: 41598_2020_61017_MOESM6_ESM.xlsx-eAEC_Bottleneck_DEG-Unnamed_1
Caption: were selected, according to Ordinelli et al.36. Analyzing the two bottleneck lists (Supplementary Dataset **S5A**)  Dataset S5_A

Paper: PMC7060278
